Gene lists read by software from the paper's tables and supplementary files (Rummagene). Names were converted to human gene symbols, whatever the organism studied; row order is not kept.

Genes (5): GP5, GP6, GP2, CD36, GTPBP1
Column: v1.xml-Extended_Data_Table_1-Patient

Genes (5): HDAC4, HDAC6, HDAC2, HDAC5, HDAC3
Column: v1.xml-Extended_Data_Table_3-DR15_homozygotes

Paper: PMC5903850
